Paper: PMC10718451 (part 1 of 2)
Gene lists read by software from the paper's tables and supplementary files (Rummagene). Names were converted to human gene symbols, whatever the organism studied; row order is not kept.

Column: pone.0295288.s008.xlsx-DHT_up-Nearest_Ensembl
Caption: List of the genes located on the opened chromatin regions by AR ligands.(XLSX)  Click here for additional data file
Genes (1489): AACS AAK1 ABCA1 ABCA10 ABCB11 ABCC1 ABCC11 ABCC2 ABCD4 ABHD11 ABHD17C ABHD2 ABLIM3 ABRA ABRACL ABT1 ACACA ACADL ACAP2 ACBD6 ACER3 ACMSD ACO1 ACP3 ACP6 ACSM2A ACSM2B ACTBL2 ACTL6A ACTL7B ACVR1 ACVR2A ADAD1 ADAM12 ADAM32 ADAMTS3 ADAMTS6 ADAMTS8 ADAMTSL3 ADARB2 ADCY10 ADGRG6 ADGRL2 ADGRL4 ADGRV1 ADI1 ADIG ADRA1A AFF3 AFG2A AGAP5 AIPL1 AK4 AKAP1 AKAP13 AKAP7 ALCAM ALDH1A3 ALDH3A2 ALG10 ALX4 AMD1 AMOT AMOTL1 AMPD2 AMPD3 ANGPT1 ANK3 ANKH ANKRD30A ANKRD33B ANKRD40CL ANKRD61 ANKRD7 ANO3 ANO4 ANO5 ANTXR2 ANXA1 ANXA5 AOAH AP1AR APAF1 APBA1 APBA2 APBB2 APLP2 AR ARB2A ARG1 ARHGAP18 ARHGAP26 ARHGAP6 ARHGEF26 ARHGEF28 ARHGEF3 ARID2 ARID5B ARL14EP ARL4A ARMC3 ARNT2 ARPC5 ARRDC3 ARSG ASAH1 ASAP1 ASB13 ASB7 ASGR1 ASIP ASXL3 ATAD2 ATAD2B ATE1 ATF1 ATG16L1 ATOH1 ATOH8 ATP11B ATP1A1 ATP1A2 ATP1A4 ATP1B1 ATP5MC1 ATP5MG ATP5PF ATP6V0E1 ATP6V1C1 ATP8A2 ATPSCKMT ATRX AUH AUTS2 BANK1 BARX2 BAZ1A BBS4 BCAR1 BCAS3 BCAS4 BCCIP BCHE BCL2 BCL2L10 BCL2L13 BEST3 BFSP1 BIRC2 BMPER BMPR1B BNIP5 BRAF BRD1 BRINP3 BRMS1L BTAF1 BUB3 C10orf90 C12orf42 C14orf180 C18orf21 C1orf105 C1orf116 C1orf21 C1orf87 C2orf76 C6orf52 C7orf33 C8B C8orf88 CAAP1 CACNA1E CACNA2D1 CACNG4 CALD1 CALHM6 CALN1 CAMK1G CAMTA1 CAP1 CAPZA1 CAPZB CARMIL1 CARTPT CATSPER2 CAV3 CAVIN2 CBLN2 CCDC136 CCDC14 CCDC179 CCDC192 CCDC66 CCDC83 CCDC86 CCDC90B CCDC93 CCK CCNB3 CCNL1 CCSER1 CCSER2 CD1D CD86 CD99 CDC14A CDC42BPB CDC7 CDCA2 CDCA7L CDH11 CDH17 CDH2 CDH20 CDH3 CDH5 CDH7 CDH8 CDH9 CDIN1 CDK14 CDK3 CDK5R1 CDK6 CDKL3 CDKN2B CDS1 CDYL CEBPD CEMIP2 CENPW CEP112 CEP120 CEP128 CEP192 CFAP95 CGNL1 CHCHD5 CHCT1 CHD7 CHD9NB CHN1 CHRDL1 CHRNA10 CIMIP1 CKMT2 CLDN10 CLDN14 CLEC14A CLEC3B CLGN CLSTN1 CLXN CMYA5 CNIH3 CNKSR3 CNNM1 CNPY3 CNST CNTLN CNTN3 CNTN4 CNTNAP2 CNTRL COL10A1 COL13A1 COL14A1 COL23A1 COL26A1 COL4A4 COMMD8 CORO2B COX10 COX18 COX4I2 COX7A2L CRAMP1 CRBN CREB3L1 CREB5 CREG1 CRHBP CROT CRY1 CSF1 CSGALNACT1 CSK CSMD1 CSMD3 CTAGE1 CTIF CTNNB1 CTNND2 CTTNBP2 CUX1 CUX2 CWH43 CXCL1 CXCL13 CXorf51B CYB561D1 CYB5R3 CYP26C1 CYP2J2 CYP7B1 CYRIA DAZ2 DAZAP2 DCAF12L1 DCTN6 DCUN1D4 DDAH1 DDIT4 DDX60 DEGS1 DENND1A DENND4C DEPDC1 DEPDC1B DGKB DHCR24 DHFR DHODH DHRS2 DHRS4 DHX35 DHX36 DIPK2A DISC1 DISP1 DLG2 DMRTA2 DMTF1 DNAAF2 DNAH11 DNAH14 DNAH5 DNAH9 DNAJB6 DNAL1 DNM1L DOCK1 DOCK11 DOCK8 DOCK9 DOK4 DPH5 DRD2 DSN1 DTL DTWD1 DUOX1 DUSP5 DYM DYNC1I1 DYNLT5 DYRK1A E2F6 EBF2 EDAR EDEM1 EEF1A1 EFCAB12 EFNA1 EFNA5 EFR3A EGF EGFR EGLN3 EHD3 EIF2S2 EIF2S3 EIF3J ELAPOR1 ELAPOR2 ELF2 ELMO2 ELOC ELOVL5 ELOVL7 EMB ENDOD1 ENPP5 ENTPD1 EPAS1 EPC2 EPDR1 EPHA3 EPHA4 EPHA7 EPHB6 EPN1 EPS8 ERC1 ERCC6L2 ERO1B ESRRG ETAA1 ETS1 ETV3 EVL EXOC6 EXTL2 F5 FAAH2 FABP7 FAM110B FAM162A FAM168A FAM193A FAM227A FAM241B FAM25G FAM76B FANCI FANK1 FAR2 FASN FBP2 FBXL14 FBXO15 FBXO33 FBXO41 FBXW11 FBXW2 FEM1C FERD3L FERMT2 FEZF2 FGB FGD4 FGF12 FGF14 FGF18 FGF7 FHDC1 FHIT FILIP1L FKBP5 FLT1 FLVCR2 FMNL2 FMO1 FNIP2 FOXD4L5 FOXJ1 FOXJ2 FOXN3 FOXP1 FRAS1 FRK FRMD5 FSCN1 FSHR FSTL5 FTMT FYB1 FYB2 FYCO1 FYRD1 G6PC3 GADD45A GADD45B GADD45G GALNT1 GALNT7 GAN GAS7 GATA3 GATAD2B GATB GBE1 GBGT1 GBP1 GCC1 GCNT3 GCOM1 GDF6 GDNF GDPD4 GFOD2 GHR GHSR GID4 GIMAP5 GJA1 GJC3 GK3 GLB1L2 GLI3 GLIPR2 GLRX2 GMNC GNAI1 GNAL GNAQ GNLY GNRH1 GNRH2 GOLGA6L7 GOLGA8A GOLM1 GORASP1 GOT1 GP9 GPALPP1 GPAM GPAT4 GPATCH2 GPD1L GPER1 GPR37 GPR45 GPR63 GPRC5B GPRIN3 GPT2 GRAMD1B GRB10 GREB1 GREB1L GRHL1 GRIA2 GRIK2 GRIP1 GRK7 GRM3 GRXCR1 GSTK1 GSTO1 GSTT2B GTF2E2 GUCA2A GUCY1A2 GXYLT1 GYG1 GYPC H2AJ HACD1 HAPLN2 HAS2 HBP1 HCK HDAC4 HDC HECTD4 HERC4 HERPUD2 HEY2 HHIPL2 HHLA2 HK3 HMGN4 HOMER1 HOOK3 HOXA1 HPF1 HPGDS HRH2 HS3ST3A1 HSD11B1 HSD17B7 HSF2 HSFY2 HYLS1 ICE2 IFFO2 IFNA2 IFT70A IKZF3 IL15 IL20RA IL22RA1 IL22RA2 IL6ST IMMP2L IMPACT INO80C INPP4B INPP5A INTS6 IPMK IPO11 IQCB1 IQGAP2 IQUB IRF6 IRS1 IRS4 ITGA1 ITGA2 ITGA4 ITGA6 ITGAV ITGB3BP ITGB5 ITIH5 ITPR2 ITPRIPL2 IYD IZUMO3 JADE1 JAK1 JARID2 JCAD JMJD1C JMY JPH2 JPH3 KALRN KANK1 KAT6B KBTBD2 KCNA2 KCNA4 KCNC3 KCND2 KCNE4 KCNG1 KCNH1 KCNJ10 KCNJ5 KCNK9 KCNMA1 KCNMB2 KCNN2 KCNU1 KCTD1 KDM4A KDM4B KDR KHDRBS3 KIAA0319 KIAA0586 KIAA0825 KIAA1614 KIF24 KIF26A KIF4B KITLG KLF13 KLF8 KLHDC7A KLHL2 KLHL20 KLHL22 KLHL29 KLHL32 KLK13 KLK2 KMT5A KRTAP22-2 KSR2 L3MBTL3 LAMA2 LAMA3 LAMB4 LARS2 LBR LDB3 LDLRAD3 LDLRAD4 LECT2 LGI4 LHX2 LIMCH1 LIMS1 LIN28B LINGO1 LMO7 LMX1A LNPEP LNPK LONRF1 LPAR3 LPP LRBA LRIG1 LRP12 LRP2BP LRRC36 LRRC69 LRRIQ3 LRRN3 LRRTM3 LSM3 LSM4 LTN1 LY75 LY96 LYPD6B LYPLAL1 LYZL4 MAB21L3 MACF1 MALSU1 MANBAL MANF MAP10 MAP1LC3C MAP3K7CL MAP3K8 MAP3K9 MAP4K4 MAP6 MAP7D1 MAPK10 MAPK9 MAPKAPK2 MARCHF3 MARK1 MAT2B MBD2 MBL2 MC5R MCF2L2 MCPH1 MECOM MED23 MED9 MEF2A MEF2C MEF2D MEGF10 MEI4 MET METTL4 METTL8 MFAP3 MFN1 MGAT4C MGAT5 MGME1 MGST1 MICAL1 MID1 MIDEAS MIPOL1 MKLN1 MLH1 MLLT3 MME MMP15 MMP16 MMP20 MMP7 MNDA MOB1B MOGAT2 MOXD1 MPHOSPH8 MPHOSPH9 MPP7 MPRIP MRPL13 MRPS33 MRTFA MSANTD4 MSN MTHFD1L MTHFS MTMR4 MTOR MTR MTURN MUCL1 MVB12B MYB MYBL1 MYBPC1 MYBPH MYCBP2 MYF6 MYL10 MYO1B MYO5A MYO5C MYRIP NAA20 NAMPT NARS2 NAV3 NBAS NCAPG2 NCOR1 NDC80 NDRG1 NDUFAF1 NDUFB4 NEDD1 NEDD4 NEDD4L NEK10 NEK9 NELL1 NELL2 NENF NFAT5 NFIB NFIX NFKBIA NHLRC3 NHSL1 NIPAL3 NKAIN2 NKX3-1 NLGN1 NME9 NMNAT2 NOBOX NOG NOL7 NOTCH2 NOTCH2NLB NOTCH2NLC NPEPPS NPSR1 NPY NPY2R NR1I2 NR3C2 NRBF2 NRCAM NRXN3 NT5DC1 NT5DC3 NTM NTN1 NTN4 NTNG2 NTRK2 NUDCD1 NUFIP1 NUP210 NUP35 NUP93 ODF1 OLA1 OPALIN OPCML OPRK1 OPRM1 OR10G2 OR10G3 OR11H2 OR13C4 OR2AJ1 OR4N5 OR51E2 OR5P2 OR6M1 OSBPL5 OSBPL6 OSBPL8 OTOGL OTOR OTUD7A OTULIN OTULINL OVCH1 P2RY1 P3H2 PABPC4L PACRGL PACSIN2 PAG1 PAK1IP1 PAK3 PAK4 PALLD PALM2AKAP2 PALMD PARD3B PARP8 PARVA PBX4 PCCB PCDH19 PCDHGA5 PCF11 PCNX1 PCOLCE2 PCSK1 PDCD6IP PDE10A PDE1C PDE3A PDE3B PDE4D PDE8B PDGFD PDHX PDK4 PDLIM5 PDPN PDS5B PDZRN4 PEPD PERP PEX2 PEX5L PGAP1 PGBD2 PGBD5 PGC PHACTR2 PHB1 PHF14 PHF21A PHF8 PHLDA1 PHLDB2 PIGA PIK3C3 PIK3CG PKD1L2 PKD2 PKD2L2 PKIA PKP1 PLA2G5 PLCB4 PLCH1 PLCL2 PLCXD1 PLD6 PLEKHF2 PLEKHG4B PLN PLPP5 PLRG1 PLXNC1 PMAIP1 PMCH PMFBP1 PML PMP2 PNLIP PNPLA4 POC5 POM121L12 POMK POP1 POTEF POU2F1 PPARGC1A PPFIBP2 PPIP5K1 PPIP5K2 PPM1H PPM1L PPP1R12B PPP2R2D PPP4R3A PPP6R3 PRAG1 PRAME PRC1 PRDM1 PRDM10 PRDM11 PREP PRKCA PRKCH PRKD1 PRLHR PRMT6 PROM1 PROP1 PRORP PRPF19 PRR16 PRR32 PRR5L PRRC1 PRRC2C PRRX2 PRTG PRXL2A PSD3 PSMA6 PSMB4 PTBP2 PTGER4 PTN PTPN12 PTPN20 PTPN9 PTPRG PUS7 PXDC1 PXDN PXK PXMP2 QKI QSER1 QSOX2 QTMAN R3HDM1 RAB1A RAB21 RAB33A RAB3B RAB3C RAB6B RABGAP1 RAD51AP2 RAD54L2 RADX RALGAPA2 RALYL RANBP3L RAPGEF4 RAPGEF5 RAPGEF6 RARB RARRES1 RASAL2 RASEF RASGEF1A RASGEF1B RASSF6 RBFOX1 RBM46 RBMS2 RBPJ RBPMS RBX1 RCOR3 RD3 RD3L REG4 REP15 REPIN1 REXO2 RFC1 RFLNB RFPL4B RGPD2 RGS2 RGS3 RGS6 RHAG RHOBTB3 RHOU RHPN2 RICTOR RIDA RIMS1 RIMS2 RIPOR2 RIT2 RNASE3 RNASEH2B RND3 RNF144B RNF152 RNF169 RNF24 RNF38 RNLS ROBO1 ROBO2 ROCK1 ROR1 RORA RPA3 RPAP3 RPE65 RPH3AL RPL10L RPL21 RPLP1 RPRD1B RPRM RPS23 RPS29 RPS4Y2 RRAS2 RTCB RTN1 RTN4IP1 RTRAF RUBCN RUNDC1 RUVBL1 RYBP RYR2 SAA4 SAFB2 SAMD8 SAP30 SASH1 SAXO2 SC5D SCAP SCEL SCMH1 SCNN1B SCRG1 SDCCAG8 SDK1 SEC22C SEC23IP SEC24A SELENOP SEMA6D SEPHS1 SERAC1 SERBP1 SERPINA4 SERPINB11 SESN1 SESN3 SFXN2 SGCD SGK1 SGK3 SGMS2 SGPP2 SH3RF2 SHCBP1L SHLD1 SHPRH SHQ1 SIM2 SIPA1L2 SKA3 SLAMF1 SLC10A6 SLC13A1 SLC16A7 SLC16A9 SLC17A1 SLC20A2 SLC22A15 SLC22A16 SLC22A23 SLC22A4 SLC25A20 SLC25A24 SLC25A33 SLC25A36 SLC25A51 SLC26A3 SLC26A7 SLC2A7 SLC30A7 SLC34A2 SLC35F1 SLC36A1 SLC36A2 SLC36A3 SLC36A4 SLC38A4 SLC38A9 SLC39A10 SLC41A1 SLC45A3 SLC4A11 SLC5A12 SLC6A15 SLC6A5 SLC7A13 SLC7A2 SLC7A9 SLC8A1 SLC9A7 SLC9C2 SLCO4C1 SLIT2 SLITRK1 SLITRK3 SLK SLN SMAD4 SMAD6 SMARCA1 SMARCA2 SMARCA5 SMARCAL1 SMG8 SMIM30 SMLR1 SMOC1 SMOC2 SMPX SMS SMYD3 SNAI2 SNCG SNN SNX10 SNX25 SOAT1 SOCS2 SOD3 SORBS2 SOX4 SP4 SP8 SPAG1 SPAG17 SPAM1 SPATA13 SPATA2 SPATA31F1 SPATA6L SPDEF SPECC1 SPIDR SPIN3 SPINK14 SPINT3 SPMIP2 SPMIP3 SPOCK1 SPP2 SPSB1 SRBD1 SRF SRFBP1 SRGAP2 SRP9 SS18L2 SSPN SSTR4 SSX2IP ST18 ST3GAL6 ST6GAL2 ST6GALNAC5 ST7 STAC3 STAG2 STARD13 STARD8 STEAP2 STK3 STK31 STK33 STK39 STMN4 STOML3 STX18 STXBP6 SUFU SUGP2 SULT1C2 SVIL SWAP70 SYCP1 SYK SYNCRIP SYNJ1 SYPL1 SYT1 SYTL5 TACC2 TACR1 TACR2 TAFA1 TAFA4 TANC1 TANC2 TANGO6 TARS1 TAS2R3 TAX1BP1 TAX1BP3 TBC1D1 TBC1D22A TBC1D32 TBC1D3H TBC1D4 TBC1D5 TBC1D8 TBK1 TBX15 TBX3 TBX4 TCAF2 TCF20 TECRL TENM2 TERF2 TEX10 TEX2 TEX264 TEX47 TFPI2 TG TGM2 THBS1 THRAP3 THRB THSD7A TIMD4 TJP2 TLCD4-RWDD3 TLE1 TLL1 TLR6 TM4SF4 TMC1 TMC3 TMC4 TMEFF1 TMEFF2 TMEM100 TMEM108 TMEM121B TMEM125 TMEM132D TMEM135 TMEM17 TMEM170B TMEM171 TMEM178B TMEM200A TMEM204 TMEM229A TMEM234 TMEM244 TMEM38B TMEM39A TMEM42 TMEM45B TMEM61 TMEM64 TMEM68 TMTC1 TMTC2 TNFAIP8 TNFRSF11B TNKS2 TNP1 TNS3 TOB1 TOM1L1 TOMM40 TOPAZ1 TP53BP2 TP63 TPD52 TPGS2 TPK1 TRABD2B TRAF1 TRAPPC12 TREH TRIM33 TRIM48 TRIM49D2 TRIO TRIP12 TRIT1 TRPM3 TRPM7 TRPS1 TSGA10 TSLIG1 TSLIG3B TSN TSPAN12 TSPAN19 TSPEAR TTC12 TTC23 TTC29 TTC39C TTC8 TTI1 TTLL6 TTN TUBA3D TUBB2A TUT1 TXNDC16 TYRP1 UACA UAP1 UBAP1 UBAP2 UBE2E1 UBE2H UBE2NL UBE2T UBE2V2 UCP3 UFL1 UGGT2 UGT1A8 UGT8 ULK2 UNC13C UNC5C UQCC2 URI1 USP10 USP25 USP40 USP43 USP44 USP54 USP7 USP9Y UXS1 VASH1 VAV3 VCL VGLL3 VILL VLDLR VPS13C VPS35L VRK3 VSTM2A VWA3B VWC2 VXN WASHC3 WDFY2 WDR64 WDR72 WDR76 WFDC12 WIPI1 WIPI2 WNK1 WNT7B WT1 WWC1 WWC3 WWOX WWP1 XIAP XPC XPNPEP1 XPO1 XPO7 XRN2 YES1 YPEL1 YTHDF1 ZAR1 ZBTB10 ZBTB16 ZBTB20 ZBTB8A ZBTB8B ZC3HAV1 ZCCHC2 ZDHHC15 ZDHHC21 ZFHX3 ZFHX4 ZFP36L1 ZFP62 ZFYVE26 ZNF18 ZNF22 ZNF277 ZNF280C ZNF280D ZNF33B ZNF354A ZNF385D ZNF407 ZNF423 ZNF429 ZNF436 ZNF438 ZNF518B ZNF519 ZNF589 ZNF644 ZNF648 ZNF658 ZNF697 ZNF706 ZNF737 ZPBP ZPLD1 ZSCAN20 ZSCAN23 ZSWIM2 ZW10

Column: pone.0295288.s008.xlsx-DHT_up-Gene_Name
Caption: List of the genes located on the opened chromatin regions by AR ligands.(XLSX)  Click here for additional data file
Genes (1495): AACS AAK1 ABCA1 ABCA10 ABCB11 ABCC1 ABCC11 ABCC2 ABCD4 ABHD11 ABHD17C ABHD2 ABLIM3 ABRA ABRACL ABT1 ACACA ACADL ACAP2 ACBD6 ACER3 ACMSD ACO1 ACP3 ACP6 ACSM2A ACSM2B ACTBL2 ACTL6A ACTL7B ACVR1 ACVR2A ADAD1 ADAM12 ADAM32 ADAMTS3 ADAMTS6 ADAMTS8 ADAMTSL3 ADARB2 ADCY10 ADGRG6 ADGRL2 ADGRL4 ADGRV1 ADI1 ADIG ADRA1A AFF3 AFG2A AGAP5 AIPL1 AK4 AKAP1 AKAP13 AKAP7 ALCAM ALDH1A3 ALDH3A2 ALG10 ALX4 AMD1 AMOT AMOTL1 AMPD2 AMPD3 ANGPT1 ANK3 ANKH ANKRD30A ANKRD33B ANKRD40CL ANKRD61 ANKRD7 ANO3 ANO4 ANO5 ANTXR2 ANXA1 ANXA5 AOAH AP1AR APAF1 APBA1 APBA2 APBB2 APLP2 AR ARB2A ARG1 ARHGAP18 ARHGAP26 ARHGAP6 ARHGEF26 ARHGEF28 ARHGEF3 ARID2 ARID5B ARL14EP ARL4A ARMC3 ARNT2 ARPC5 ARRDC3 ARSG ASAH1 ASAP1 ASB13 ASB7 ASGR1 ASIP ASXL3 ATAD2 ATAD2B ATE1 ATF1 ATG16L1 ATOH1 ATOH8 ATP11B ATP1A1 ATP1A2 ATP1A4 ATP1B1 ATP5MC1 ATP5MG ATP5PF ATP6V0E1 ATP6V1C1 ATP8A2 ATPSCKMT ATRX AUH AUTS2 BANK1 BARX2 BAZ1A BBS4 BCAR1 BCAS3 BCAS4 BCCIP BCHE BCL2 BCL2L10 BCL2L13 BEST3 BFSP1 BIRC2 BMPER BMPR1B BNIP5 BRAF BRD1 BRINP3 BRMS1L BTAF1 BUB3 C10orf90 C12orf42 C14orf180 C18orf21 C1orf105 C1orf116 C1orf21 C1orf87 C2orf76 C6orf52 C7orf33 C8B C8orf88 CAAP1 CACNA1E CACNA2D1 CACNG4 CALD1 CALHM6 CALN1 CAMK1G CAMTA1 CAP1 CAPZA1 CAPZB CARMIL1 CARTPT CATSPER2 CAV3 CAVIN2 CBLN2 CCDC136 CCDC14 CCDC179 CCDC192 CCDC66 CCDC83 CCDC86 CCDC90B CCDC93 CCK CCNB3 CCNL1 CCSER1 CCSER2 CD1D CD86 CD8B2 CD99 CDC14A CDC42BPB CDC7 CDCA2 CDCA7L CDH11 CDH17 CDH2 CDH20 CDH3 CDH5 CDH7 CDH8 CDH9 CDIN1 CDK14 CDK3 CDK5R1 CDK6 CDKL3 CDKN2B CDS1 CDYL CEBPD CEMIP2 CENPW CEP112 CEP120 CEP128 CEP192 CFAP95 CGNL1 CHCHD5 CHCT1 CHD7 CHN1 CHN2 CHRDL1 CHRNA10 CIMIP1 CKMT2 CLDN10 CLDN14 CLEC14A CLEC3B CLGN CLSTN1 CLXN CMYA5 CNIH3 CNKSR3 CNNM1 CNPY3 CNST CNTLN CNTN3 CNTN4 CNTNAP2 CNTRL COL10A1 COL13A1 COL14A1 COL23A1 COL26A1 COL4A4 COMMD8 CORO2B COX10 COX18 COX4I2 COX7A2L CRAMP1 CRBN CREB3L1 CREB5 CREG1 CRHBP CROT CRY1 CSF1 CSGALNACT1 CSK CSMD1 CSMD3 CTAGE1 CTIF CTNNB1 CTNND2 CTTNBP2 CUX1 CUX2 CWH43 CXCL1 CXCL13 CXorf51B CYB561D1 CYB5R3 CYP26C1 CYP2B6 CYP2J2 CYP7B1 CYRIA DAZ2 DAZAP2 DCAF12L1 DCTN6 DCUN1D4 DDAH1 DDIT4 DDX60 DEGS1 DENND1A DENND4C DEPDC1 DEPDC1B DGKB DHCR24 DHFR DHODH DHRS2 DHRS4 DHX35 DHX36 DIPK2A DISC1 DISP1 DLG2 DMRTA2 DMTF1 DNAAF2 DNAH11 DNAH14 DNAH5 DNAH9 DNAJB6 DNAL1 DNM1L DOCK1 DOCK11 DOCK8 DOCK9 DOK4 DPH5 DRD2 DSN1 DTL DTWD1 DUOX1 DUSP5 DYM DYNC1I1 DYNLT5 DYRK1A E2F6 EBF2 EDAR EDEM1 EEF1A1 EFCAB12 EFNA1 EFNA5 EFR3A EGF EGFR EGLN3 EHD3 EIF2S2 EIF2S3 EIF3J ELAPOR1 ELAPOR2 ELF2 ELMO2 ELOC ELOVL5 ELOVL7 EMB ENDOD1 ENPP5 ENTPD1 EPAS1 EPC2 EPDR1 EPHA3 EPHA4 EPHA7 EPHB6 EPN1 EPS8 ERC1 ERCC6L2 ERO1B ESRRG ETAA1 ETS1 ETV3 EVL EXOC6 EXTL2 F5 FAAH2 FABP7 FAM110B FAM162A FAM168A FAM193A FAM227A FAM241B FAM25G FAM76B FANCI FANK1 FAR2 FASN FBP2 FBXL14 FBXO15 FBXO33 FBXO41 FBXW11 FBXW2 FEM1C FERD3L FERMT2 FEZF2 FGB FGD4 FGF12 FGF14 FGF18 FGF7 FHDC1 FHIT FILIP1L FKBP5 FLT1 FLVCR2 FMNL2 FMO1 FNIP2 FOXD4L5 FOXJ1 FOXJ2 FOXN3 FOXP1 FRAS1 FRK FRMD5 FSCN1 FSHR FSTL5 FTMT FYB1 FYB2 FYCO1 FYRD1 G6PC3 GADD45A GADD45B GADD45G GALNT1 GALNT7 GAN GAS7 GATA3 GATAD2B GATB GBE1 GBGT1 GBP1 GCC1 GCNT3 GCOM1 GDF6 GDNF GDPD4 GFOD2 GHR GHSR GID4 GIMAP5 GJA1 GJC3 GK3 GLB1L2 GLI3 GLIPR2 GLRX2 GMNC GNAI1 GNAL GNAQ GNLY GNRH1 GNRH2 GOLGA6L7 GOLGA8A GOLM1 GORASP1 GOT1 GP9 GPALPP1 GPAM GPAT4 GPATCH2 GPD1L GPER1 GPR21 GPR37 GPR45 GPR63 GPRC5B GPRIN3 GPT2 GRAMD1B GRB10 GREB1 GREB1L GRHL1 GRIA2 GRIK2 GRIP1 GRK7 GRM3 GRXCR1 GSTK1 GSTO1 GSTT2B GTF2E2 GUCA2A GUCY1A2 GXYLT1 GYG1 GYPC H2AJ HACD1 HAPLN2 HAS2 HBP1 HCK HDAC4 HDC HECTD4 HERC4 HERPUD2 HEY2 HHIPL2 HHLA2 HK3 HMGN4 HOMER1 HOOK3 HOXA1 HPF1 HPGDS HRH2 HS3ST3A1 HSD11B1 HSD17B7 HSF2 HSFY2 HYDIN HYLS1 ICE2 IFFO2 IFNA2 IFT70A IKZF3 IL15 IL20RA IL22RA1 IL22RA2 IL6ST IMMP2L IMPACT INO80C INPP4B INPP5A INTS6 IPMK IPO11 IQCB1 IQGAP2 IQUB IRF6 IRS1 IRS4 ITGA1 ITGA2 ITGA4 ITGA6 ITGAV ITGB3BP ITGB5 ITIH5 ITPR2 ITPRIPL2 IYD IZUMO3 JADE1 JAK1 JARID2 JCAD JMJD1C JMY JPH2 JPH3 KALRN KANK1 KAT6B KBTBD2 KCNA2 KCNA4 KCNC3 KCND2 KCNE4 KCNG1 KCNH1 KCNJ10 KCNJ5 KCNK9 KCNMA1 KCNMB2 KCNN2 KCNU1 KCTD1 KDM4A KDM4B KDR KHDRBS3 KIAA0319 KIAA0586 KIAA0825 KIAA1614 KIF24 KIF26A KIF4B KITLG KLF13 KLF8 KLHDC7A KLHL2 KLHL20 KLHL22 KLHL29 KLHL32 KLK13 KLK2 KMT5A KRTAP22-2 KSR2 L3MBTL3 LAMA2 LAMA3 LAMB4 LARS2 LBR LDB3 LDLRAD3 LDLRAD4 LECT2 LGI4 LHX2 LIMCH1 LIMS1 LIN28B LINGO1 LMO7 LMX1A LNPEP LNPK LOC102724197 LONRF1 LPAR3 LPP LRBA LRIG1 LRP12 LRP2BP LRRC36 LRRC69 LRRIQ3 LRRN3 LRRTM3 LSM3 LSM4 LTN1 LY75 LY96 LYPD6B LYPLAL1 LYZL4 MAB21L3 MACF1 MALSU1 MANBAL MANF MAP10 MAP1LC3C MAP3K7CL MAP3K8 MAP3K9 MAP4K4 MAP6 MAP7D1 MAPK10 MAPK9 MAPKAPK2 MARK1 MAT2B MBD2 MBL2 MC5R MCF2L2 MCPH1 MECOM MED23 MED9 MEF2A MEF2C MEF2D MEGF10 MEI4 MET METTL4 METTL8 MFAP3 MFN1 MGAT4C MGAT5 MGME1 MGST1 MICAL1 MID1 MIDEAS MIPOL1 MKLN1 MLH1 MLLT3 MME MMP15 MMP16 MMP20 MMP7 MNDA MOB1B MOGAT2 MOXD1 MPHOSPH8 MPHOSPH9 MPP7 MPRIP MRPL13 MRPS33 MRTFA MSANTD4 MSN MTHFD1L MTHFS MTMR4 MTOR MTR MTURN MUCL1 MVB12B MYB MYBL1 MYBPC1 MYBPH MYCBP2 MYF6 MYL10 MYO1B MYO5A MYO5C MYRIP NAA20 NAMPT NARS2 NAV3 NBAS NCAPG2 NCOR1 NDC80 NDRG1 NDUFAF1 NDUFB4 NEDD1 NEDD4 NEDD4L NEK10 NEK9 NELL1 NELL2 NENF NFAT5 NFIB NFIX NFKBIA NHLRC3 NHSL1 NIPAL3 NKAIN2 NKAIN3 NKX3-1 NLGN1 NME9 NMNAT2 NOBOX NOG NOL7 NOTCH2 NOTCH2NLB NOTCH2NLC NPEPPS NPSR1 NPY NPY2R NR1I2 NR3C2 NRBF2 NRCAM NRXN3 NT5DC1 NT5DC3 NTM NTN1 NTN4 NTNG2 NTRK2 NUDCD1 NUFIP1 NUP210 NUP35 NUP93 ODF1 OLA1 OPALIN OPCML OPRK1 OPRM1 OR10G2 OR10G3 OR11H2 OR13C4 OR2AJ1 OR4N5 OR51E2 OR5P2 OR6M1 OSBPL5 OSBPL6 OSBPL8 OTOGL OTOR OTUD7A OTULIN OTULINL OVCH1 P2RY1 P3H2 PABPC4L PACRGL PACSIN2 PAG1 PAK1IP1 PAK3 PAK4 PALLD PALM2AKAP2 PALMD PARD3B PARP8 PARVA PBX4 PCCB PCDH19 PCDHGA5 PCF11 PCNX1 PCOLCE2 PCSK1 PDCD6IP PDE10A PDE1C PDE3A PDE3B PDE4D PDE8B PDGFD PDHX PDK4 PDLIM5 PDPN PDS5B PDZRN4 PEPD PERP PEX2 PEX5L PGAP1 PGBD2 PGBD5 PGC PHACTR2 PHB1 PHF14 PHF21A PHF8 PHLDA1 PHLDB2 PIGA PIK3C3 PIK3CG PKD1L2 PKD2 PKD2L2 PKIA PKP1 PLA2G5 PLCB4 PLCH1 PLCL2 PLCXD1 PLD6 PLEKHF2 PLEKHG4B PLN PLPP5 PLRG1 PLXNC1 PMAIP1 PMCH PMFBP1 PML PMP2 PNLIP PNPLA4 POC5 POM121L12 POMK POP1 POTEF POU2F1 POU5F1B PPARGC1A PPFIBP2 PPIP5K1 PPIP5K2 PPM1H PPM1L PPP1R12B PPP2R2D PPP4R3A PPP6R3 PRAG1 PRAME PRC1 PRDM1 PRDM10 PRDM11 PREP PRKCA PRKCH PRKD1 PRLHR PRMT6 PROM1 PROP1 PRORP PRPF19 PRR16 PRR32 PRR5L PRRC1 PRRC2C PRRX2 PRTG PRXL2A PSD3 PSMA6 PSMB4 PTBP2 PTGER4 PTN PTPN12 PTPN20 PTPN9 PTPRG PUS7 PXDC1 PXDN PXK PXMP2 QKI QSER1 QSOX2 QTMAN R3HDM1 RAB1A RAB21 RAB33A RAB3B RAB3C RAB6B RAD51AP2 RAD54L2 RADX RALGAPA2 RALYL RANBP3L RAPGEF4 RAPGEF5 RAPGEF6 RARB RARRES1 RASAL2 RASEF RASGEF1A RASGEF1B RASSF6 RBFOX1 RBM46 RBMS2 RBPJ RBPMS RBX1 RCOR3 RD3 RD3L REG4 REP15 REPIN1 REXO2 RFC1 RFLNB RFPL4B RGPD2 RGS2 RGS3 RGS6 RHAG RHOBTB3 RHOU RHPN2 RICTOR RIDA RIMS1 RIMS2 RIPOR2 RIT2 RNASE3 RNASEH2B RND3 RNF144B RNF152 RNF169 RNF24 RNF38 RNLS ROBO1 ROBO2 ROCK1 ROR1 RORA RPA3 RPAP3 RPE65 RPH3AL RPL10L RPL21 RPLP1 RPRD1B RPRM RPS23 RPS29 RPS4Y2 RRAS2 RTCB RTN1 RTN4IP1 RTRAF RUBCN RUNDC1 RUVBL1 RYBP RYR2 SAA4 SAFB2 SAMD8 SAP30 SASH1 SAXO2 SC5D SCAP SCEL SCMH1 SCNN1B SCRG1 SDCCAG8 SDK1 SEC22C SEC23IP SEC24A SELENOP SEMA6D SEPHS1 SERAC1 SERBP1 SERPINA4 SERPINB11 SESN1 SESN3 SFXN2 SGCD SGK1 SGK3 SGMS2 SGPP2 SH3RF2 SHCBP1L SHLD1 SHPRH SHQ1 SIM2 SIPA1L2 SKA3 SLAMF1 SLC10A6 SLC13A1 SLC16A7 SLC16A9 SLC17A1 SLC20A2 SLC22A15 SLC22A16 SLC22A23 SLC22A4 SLC25A20 SLC25A24 SLC25A33 SLC25A36 SLC25A51 SLC26A3 SLC26A7 SLC2A7 SLC30A7 SLC34A2 SLC35F1 SLC36A1 SLC36A2 SLC36A3 SLC36A4 SLC38A4 SLC38A9 SLC39A10 SLC41A1 SLC45A3 SLC4A11 SLC5A12 SLC6A15 SLC6A5 SLC7A13 SLC7A2 SLC7A9 SLC8A1 SLC9A7 SLC9C2 SLCO4C1 SLIT2 SLITRK1 SLITRK3 SLK SLN SMAD4 SMAD6 SMARCA1 SMARCA2 SMARCA5 SMARCAL1 SMG8 SMIM30 SMLR1 SMOC1 SMOC2 SMPX SMS SMYD3 SNAI2 SNCG SNN SNX10 SNX25 SOAT1 SOCS2 SOD3 SORBS2 SOX4 SP4 SP8 SPAG1 SPAG17 SPAM1 SPATA13 SPATA2 SPATA31F1 SPATA6L SPDEF SPECC1 SPIDR SPIN3 SPINK14 SPINT3 SPMIP2 SPMIP3 SPOCK1 SPP2 SPSB1 SRBD1 SRF SRFBP1 SRGAP2 SRP9 SS18L2 SSPN SSTR4 SSX2IP ST18 ST3GAL6 ST6GAL2 ST6GALNAC5 ST7 STAC3 STAG2 STARD13 STARD8 STEAP2 STK3 STK31 STK33 STK39 STMN4 STOML3 STX18 STXBP6 SUFU SUGP2 SULT1C2 SVIL SWAP70 SYCP1 SYK SYNCRIP SYNJ1 SYPL1 SYT1 SYTL5 TACC2 TACR1 TACR2 TAFA1 TAFA4 TANC1 TANC2 TANGO6 TARS1 TAS2R3 TAX1BP1 TAX1BP3 TBC1D1 TBC1D22A TBC1D32 TBC1D3H TBC1D4 TBC1D5 TBC1D8 TBK1 TBX15 TBX3 TBX4 TCAF2 TCF20 TECRL TENM2 TERF2 TEX10 TEX2 TEX264 TEX47 TFPI2 TG TGM2 THBS1 THRAP3 THRB THSD7A TIMD4 TJP2 TLCD4-RWDD3 TLE1 TLL1 TLR6 TM4SF4 TMC1 TMC3 TMC4 TMC6 TMEFF1 TMEFF2 TMEM100 TMEM108 TMEM121B TMEM125 TMEM132D TMEM135 TMEM17 TMEM170B TMEM171 TMEM178B TMEM200A TMEM204 TMEM229A TMEM234 TMEM244 TMEM38B TMEM39A TMEM42 TMEM45B TMEM61 TMEM64 TMEM68 TMTC1 TMTC2 TNFAIP8 TNFRSF11B TNKS2 TNP1 TNS3 TOB1 TOM1L1 TOMM40 TOPAZ1 TP53BP2 TP63 TPD52 TPGS2 TPK1 TRABD2B TRAF1 TRAPPC12 TREH TRIM33 TRIM48 TRIM49D2 TRIO TRIP12 TRIT1 TRPM3 TRPM7 TRPS1 TSGA10 TSLIG1 TSLIG3B TSN TSPAN12 TSPAN19 TSPEAR TTC12 TTC23 TTC29 TTC39C TTC8 TTI1 TTLL6 TTN TUBA3D TUBB2A TUT1 TXNDC16 TYRP1 UACA UAP1 UBAP1 UBAP2 UBE2E1 UBE2H UBE2NL UBE2T UBE2V2 UCP3 UFL1 UGGT2 UGT1A8 UGT8 ULK2 UNC13C UNC5C UQCC2 URI1 USP10 USP25 USP40 USP43 USP44 USP54 USP7 USP9Y UXS1 VASH1 VAV3 VCL VGLL3 VILL VLDLR VPS13C VPS35L VRK3 VSTM2A VWA3B VWC2 VXN WASHC3 WDFY2 WDR64 WDR72 WDR76 WFDC12 WIPI1 WIPI2 WNK1 WNT7B WT1 WWC1 WWC3 WWOX WWP1 XIAP XPC XPNPEP1 XPO1 XPO7 XRN2 YES1 YPEL1 YTHDF1 ZAR1 ZBTB10 ZBTB16 ZBTB20 ZBTB8A ZBTB8B ZC3HAV1 ZCCHC2 ZDHHC15 ZDHHC21 ZFHX3 ZFHX4 ZFP36L1 ZFP62 ZFYVE26 ZNF18 ZNF22 ZNF277 ZNF280C ZNF280D ZNF33B ZNF354A ZNF385D ZNF407 ZNF423 ZNF429 ZNF436 ZNF438 ZNF518B ZNF519 ZNF589 ZNF644 ZNF648 ZNF658 ZNF697 ZNF706 ZNF737 ZPBP ZPLD1 ZSCAN20 ZSCAN23 ZSWIM2 ZW10
